Paper: PMC10849784
Source: Rummagene, which extracts columns of genes from supplementary tables. Genes are given as human symbols even where the study used another organism, and not in the table's order.

Column: CPR-57-e13540-s001.docx-1-Gene
Genes (18): AFP, ALB, ASL, ASS1, CEBPA, CPS1, CYP3A4, DLK1, F10, FOXA2, GATA4, HHEX, HNF4A, MAMLD1, OTC, PROX1, UGT1A1, UGT2B7
